Source: Rummagene, which extracts columns of genes from supplementary tables. Genes are given as human symbols even where the study used another organism, and not in the table's order.

Genes (1277): CD79B, FOXRED2, POLDIP3, NOA1, POLA2, ZNF175, ZBTB10, ELOVL6, MMS22L, RPL36AL, TADA2A, CMIP, NFKBID, HNRNPA0, ARHGDIB, ZC3HC1, HERPUD1, SRF, COPS3, HSPBAP1, PPM1G, SNRPC, PTPA, ZNF337, GNG14, TMEM70, HNRNPK, POLE, MEF2D, ITGB3BP, RBBP5, LCORL, LY6G5C, IFIT2, HMGN3, DDX39B, TNRC6A, XKR6, PIMREG, C12orf57, NDUFC2, FDXR, VPS33A, ERLIN2, PNPLA8, SLC2A4, RPS12, TBCCD1, ABCC10, UBE2B, HPS4, RPS27L, IPO8, KBTBD4, DMAP1, PPID, RMND5B, NR1D2, C2orf69, SLC25A33, MRPS18C, LMBR1, SPIDR, OBI1, MRPS34, PARP10, DDX55, ZNF689, RBM8A, HIRA, UBA52, LYRM7, C18orf21, ENTPD5, RPL26, BLOC1S2, ZC3H6, GTF3C5, MOB1A, RNF187, SLC39A13, PEX1, KIAA1191, NDRG1, EIF4H, RGS5, BIN2, TAF2, RAG1, SLC1A3, SP3, MED1, APOL2, MIGA2, TAF11, ADA2, MRPL15, TTLL12, SMC1B, SLC25A26, ZBED11, SMIM7, EEFSEC, SLC39A7, PPP1R18, RSRC2, NXN, CAPZA1, SPAG5, COMMD2, CITED2, EHD1, FBXO4, ANAPC5, ULK3, BRWD3, C11orf24, PCMTD1, MCU, CAB39L, GABPB2, BLOC1S6, SMNDC1, HAPSTR1, HCFC1, COPS7B, SIRT5, ATG12, IFI16, CHSY1, SCAND1, VIPAS39, SLC22A11, LRSAM1, SLC7A11, ERLIN1, PRPF40B, HIF1A, DDX46, FRYL, NMNAT1, TREX1, ATP6V1H, EIF1AD, LSM5, AKAP1, LIMD2, NOL11, TAPBP, ZNF41, ZNF507, MPP7, MRPL1, RCOR3, ATP7A, MRPL52, PSIP1, BHLHE40, SEPTIN7, DDX54, ACTR3, DENND6A, TAF1B, RPL23, ZBTB18, CARHSP1, IGHMBP2, STAG2, ATP8A1, SLC10A3, TWF1, SLC43A2, HAUS8, EME1, RPL27, THUMPD3, CAMKMT, HSP90AB1, DTX3L, SUPT7L, UHRF2, SCAF11, MYL6, SUV39H1, H2BC5, CHMP1A, CTSC, KEAP1, HASPIN, POGLUT1, ERH, ZBTB45, GPATCH3, ALG1, NCOA3, COA6, USP54, TAB1, PPT1, TAF4, ZNF384, CPSF6, ZNF770, PCYT1A, PTRH2, ADAT1, BFAR, SGO2, PCIF1, LPIN2, SRSF3, F2RL3, RSF1, MGAT1, IGLL1, LRCH3, ZNF766, TBL1XR1, PPP4R3B, CEMIP2, USP36, CLCN7, KDM4C, EIF4E2, MAU2, OXA1L, SCD, SMIM30, ZNF614, HPF1, ASH2L, PLAGL2, SLC2A11, MNAT1, ZMYM1, GPATCH1, NMI, KAZALD1, H4C2, EPC1, TCF12, STXBP3, HOMER1, MRPS14, ZNF408, KNL1, TMEM97, TBC1D14, TCF4, NUCKS1, PLS1, POGZ, NAA35, BUD23, OGDH, GSTO2, POLI, NPLOC4, ZWILCH, SENP7, SGSH, PRKAG1, RAN, AGK, KDM1A, FCHO1, KCTD5, TCP11L1, PURA, COX20, SLC35B4, MIS18BP1, TUBA4A, TLE5, SERBP1, RSL24D1, AFG1L, HSPH1, UPF3A, IFT80, OSBPL11, PELI3, EEF1A1, ATXN2, DHPS, CEACAM21, ZNF410, STAP1, ZNF878, ARPC4, TAF12, PRKAG2, METTL5, RNMT, REPIN1, AGBL3, TIA1, ZNF346, CREM, CCT8, MTHFD1, TBL1X, ATRIP, PDRG1, PXT1, NKRF, DYNC2I2, ANKRD40, MRPL30, POLR3A, CHEK1, HDHD5, ARHGAP25, NAA60, BZW1, ARHGEF18, RPL14, MAPK1, FNDC3A, GET4, SLIRP, SNRNP27, AGPS, SKA3, UQCC6, CCNT2, UBXN4, RBM26, RPE, SLC41A3, MRPL44, TGOLN2, PHF12, DARS1, GNPTG, FBXO41, LNPK, KAT6A, PLBD2, PUF60, TRAP1, ATF4, LIN7C, TXNL1, NSL1, CALM1, TSLIG3C, SMARCA2, KSR2, CYREN, EIF5, HELLS, CEP76, MARCHF6, KDM2B, ADO, SLC71A1, SNF8, ABCF1, NDUFA13, CHRNA1, TDRD3, COPS5, MDM2, ADNP, UBALD2, TGIF1, TOR1A, RASGRP2, DZIP3, TRAPPC6B, PCM1, MRPL34, RPS6KC1, CYBC1, KHDRBS1, OIP5, UQCC4, SNRNP35, SMIM12, MRPL51, CDC40, FIP1L1, FKBPL, TFB1M, NFATC4, RCC1, CPNE7, HMOX2, INTS12, HEXIM1, RUVBL1, TP53BP2, RNF149, MYEF2, CD79A, RASSF5, PDHB, DTWD1, SAXO1, ILF3, ZFP36L1, NOC3L, CEP350, TUT4, DDX50, ABI1, FOXK2, SASH3, SH3PXD2A, RPL34, CDCA7, AP1M1, NUP107, LILRB4, CHUK, ACAD11, MRPL58, TOP3B, UNC79, WDR31, REXO4, ZNF518A, LTV1, RBPJ, AHCTF1, PALB2, ZNF398, UBE3B, TSC22D1, TAOK3, METTL16, ZMYM3, OSGEPL1, MYBPC2, CCAR2, JRKL, SMG8, CENPK, TEX264, UNK, PACSIN2, SLU7, KLHL21, HDAC9, CGGBP1, TOMM20, SRSF5, RPL7L1, TRIP4, PLPBP, TGS1, CFAP70, SUMO2, GAPDH, COASY, CTPS2, IL1R1, NUP35, TMEM18, EBP, PTPN22, GOLGA4, ATF3, RELCH, RRP15, RHOF, SHPRH, ETFA, GRWD1, ZNF420, RPL37, NCOA7, YIPF4, HNRNPUL1, KIAA0586, NAT16, RB1, WASF2, GLOD4, TMPO, PRPF6, SBNO2, NKD1, ADAT2, ZNF331, RPRD2, TRA2A, KCNAB2, AGA, JADE1, ARL1, PHYHD1, ACTMAP, ZKSCAN2, RFC3, MGME1, KRTAP13-3, HPD, SF3B5, CRYZ, MRPS15, ZNF317, ESR2, MAGOHB, RGS16, GADD45GIP1, NMD3, RSAD1, NDC1, SMIM19, UBE2L5, INTS14, DCUN1D5, ASPSCR1, LRR1, TMEM86A, SLC16A11, GRB2, RCN2, FUBP1, RYBP, JADE2, CCNJ, C11orf58, HECTD2, ASXL2, SPPL2A, STX4, SRP19, ATR, ZEB2, TIAL1, CD68, CRB1, IMP3, SF3B4, ZNF764, TTC14, HMHB1, FNDC11, MARS2, TEF, NR1H2, GGA3, CCDC25, RPS29, POP7, DCAF11, MCM2, EGR3, CHAMP1, LRGUK, RAD51C, FGFR1OP2, OSTC, MBTPS2, IRF1, EIF4A3, SEPTIN9, ZNF573, ARFGEF1, GBA1, SAR1B, PIN4, DIAPH1, ANGEL1, ZNF345, SETD7, PFKM, SLC25A35, MAP3K3, NANS, ALG3, SLX9, KCNH8, RPS15, TMEM41B, RPF2, LY9, CUL4A, WDR73, SMARCAD1, NSUN3, RPS19, CES5A, IRAG2, MRPL48, SDE2, DRAM1, GPBP1, MTF2, SPG21, SRSF10, LRRC26, DENND4B, TAF13, UMPS, ARID1B, RAB22A, MRPL47, PPM1D, CLN6, SEC14L1, PFN1, HDGF, BANP, MCM5, JOSD1, SYP, VEZF1, SMC5, COQ5, RAB5IF, POU2AF1, HSP90AA1, ELF2, DMXL1, NEIL1, ZNF850, CHURC1-FNTB, BANK1, DHFR, PPM1A, DCAF10, CLPTM1, SRRT, HEXA, FRA10AC1, TENT4A, SLC30A6, CCNC, H1-5, ZBTB1, ZBTB40, ZNF276, MRPL12, SNRNP70, STAT1, GTF3C6, ARRDC4, DDX19B, CACYBP, DCTN2, MRPL40, NDUFB3, NADK, PHB1, DIPK1A, CPSF2, DDX60, LUC7L2, ZNF707, ZBTB44, TBC1D5, TMEM106A, TANK, TUBA8, UPF1, VPS37B, S1PR4, NDUFAF3, ATF2, KRI1, RNF7, MX2, WDFY4, TGIF2-RAB5IF, EPRS1, TROAP, C6orf89, GTF2H1, RICTOR, KLF13, SRRM1, KPNA5, NGRN, UTP18, DPYSL2, SERPINE1, AAR2, PEX12, GTF2I, TMEM268, ERG, ZDHHC4, DDX17, CASC3, BRAF, CEP152, ZNF195, CD2AP, MICU2, RPL6, ZFP64, POLR2E, NDUFA11, RIOK2, ATP5MC1, SNX12, CHST12, HMGA1, MRPL3, AK4, IQGAP2, ZNF629, KAT7, FAM117B, ANGEL2, SMIM15, CYTH1, RTTN, NDUFB9, MTDH, NFYC, OXR1, HEMK2, GABPB1, EFHC1, SPRED1, RBM4B, ANXA11, PIGQ, VPS11, UBXN10, SEC61A1, EIF4G1, AATF, TM9SF4, PLEKHM3, TFG, H3C1, RPS6, TMEM140, CAPZB, NEK6, BLK, SNRPA1, MDH1, NPTN, WDR6, RASGRP3, P4HA1, CSDE1, TNPO2, TRIM2, PPP1CC, NCOA4, ATP5PB, LAS1L, MAF, FIRRM, WDR45B, MRTFB, ZFAND5, ANKRD30B, PXK, RPS6KA4, ASXL1, RASSF3, GABARAPL1, CFLAR, NPM1, SPOPL, N4BP2, ZBED4, MPHOSPH6, ARHGAP35, IKZF5, HNRNPH1, TNFRSF14, TAF7, RBM28, DDX6, GMPPA, DCLRE1A, SUPT3H, USP9X, JMJD4, SMYD3, WRAP53, CDK6, ZNF559, SMC1A, TIMM10B, RHOH, AGL, RAB1B, BCAS2, ECHS1, MRPL39, ZER1, HSPA4, VDAC3, NKTR, TNFSF4, MKRN3, EXO5, GLCE, TGFBR2, NECAP1, ZNF148, DNPH1, GPR19, LONP1, UBR3, CLTC, KCNK3, SEMA4B, LAMP1, CCNG2, MDC1, GTF3C2, KBTBD2, TTC32, CD248, SH3BP2, TACC1, THAP7, HENMT1, UFC1, PPP2R5C, ANP32E, HSF2BP, POLR3B, FNTA, HES1, RHOG, TACO1, USE1, SLC25A4, C14orf132, ANAPC4, FARSB, PDE4A, BRIP1, LSM14B, MRPS18B, PDE12, MICOS10, FBXW11, HERC1, FEM1B, ZNF263, RBBP6, NME1-NME2, NSMAF, LDAH, PTGES3, ZNF566, SLC25A36, TRIM22, SSR1, ATPSCKMT, IPPK, RAG2, ZNF350, PPP1R16B, LNPEP, ABCB4, RPL27A, SPDL1, POU2F1, SKIL, KPNA4, DCP1A, NFATC3, PCF11, CDC25B, THAP1, PAN2, NCOR1, MCEE, DERL2, INTS5, RFC5, ATXN2L, TRPM2, PUM3, PHF5A, ZNF316, SF3B3, ZNF248, PRDM15, JRK, TRAPPC2, PSMA1, EXOSC4, TIMM8B, VPS13B, HSD17B11, BMP2K, GARS1, NDUFA7, MTMR9, RIMKLB, BTBD19, RAPGEF6, MATR3, SIL1, ELAC2, SMARCD2, RPF1, GFI1, DNAJB2, BAX, MRPL16, HSPA9, CUL1, COPS4, ZFP91, PDGFRA, TEFM, ARPP21, ZMAT2, WDR36, IST1, FERMT3, KANSL1, TSR2, DNA2, TZMP1, COPB2, MT2A, SIPA1L1, NDUFAF5, SLC35F5, ARID1A, SERTAD2, PLD6, CUL3, CDKN2AIP, SUGT1, SMAD7, RBM34, MBTPS1, TMA16, GTF3C3, CHM, H1-3, PTPN4, TNRC18, MCAM, ODAD1, PARP9, ETFRF1, KLHL8, DDX60L, NIF3L1, RBCK1, SAAL1, MTIF2, TBC1D15, TFAP4, CLK1, DECR1, ABHD2, ZSCAN31, PGP, TSEN15, NTMT1, EXOSC10, TRAPPC6A, GSTO1, KLHL20, PSMB2, GORASP2, GOLGA3, NOP14, MLH1, USP3, SLC20A2, HSBP1, RNF4, FSIP1, RAP1GDS1, RHOBTB3, DNAJC2, GINS4, SMAD1, CBX3, DDX20, SH3TC1, CIAPIN1, USP40, DGUOK, MKLN1, VPREB1, FPGS, COG4, GSPT1, ZKSCAN5, TRDMT1, TXNIP, DCAKD, MZB1, EIF2S2, TARBP1, TTC33, PSMB8, TEX10, VPS51, SUGP2, TMEM245, TSG101, APBB1IP, PICALM, TAF5, TTC19, EEA1, ISG20, APOLD1, POLE3, EIF3A, ZC3H15, SCFD2, CNOT1, AKR1A1, NEIL2, ALLC, SUCLG1, EIF3G, SCAMP5, TAB2, LTO1, SCML2, PDZD11, ACP2, PTPDC1, UBE2D2, DNAL1, GHRL, GGA1, MYL6B, DPY19L4, MRPL20, FUS, DCAF6, SYNRG, ESYT2, CENPP, RUFY1, CBFA2T3, ZNF136, AURKAIP1, MAD1L1, HNRNPA1, NEU3, B4GALT7, C2orf42, EEF2K, DNAJA3, CD109, ZNF106, RAD54L2, PPCDC, SELPLG, ADORA2A, CCDC62, DNTTIP2, NEK4, GRN, SLC2A5, CCDC171, DDX1, RFESD, HM13, MASTL, BEST3, GDI2, AKAP10, FASTKD2, MED18, MRPS7, RBL1, NAPEPLD, RNPC3, TTC4, PSMC2, SH2D4B, METTL18, CLEC14A, SAV1, MTMR6, DRG2, PIK3AP1, MFSD8, XKR4, PSMF1, JOSD2, PANK3, OARD1, MCM4, TRAF3IP2, SLC25A10, ANKRD13C, FBXO5, RAD50, ZNF22, SPAG16, ZNF615, H2BC17, KATNB1, RC3H2, MRM2, LRRC56, NSUN4, PKM, PLEC, LPAR5, DUSP6, RPL10A, ARHGEF2, HCLS1, C5orf24, METTL8, ACSF3, TAF8, SCP2, REV3L, ATG4D, ZNF84, RPS7, STMN1, GEMIN7, GPN1, USP18, EDC4, PRDX4, RALA, BRCA2, XXYLT1, NPY, DRG1, LCN8, SLC25A13, TBC1D19, TAF6, PRRC2C, KLF10, TIMELESS, NCOA2, TAB3, GCA, IL18RAP, ZNF414, ERP29, RPS2, JAK1, PLEKHA6, FAM133B, GPATCH2, FAM76A, SMDT1, TSLIG3B, MDM4, IBA57, ICMT, BAZ2B, FXYD2, ACSS1, TMSB4X, RAB3GAP1, NCAPG2, SMG7, CYC1, LEF1, BID, NELFA, YAE1, MAP3K7CL, MAK16, PHIP, FAM120B, NCAPG, PTCRA, BBS1, PPP1R3B, PTCH1, DHX37, PSMA6, DAXX, YJU2, PRPF38A, SSBP2, MPLKIP, FAM240C, CNP, MX1, RHBDD3, RNF6, EZH2, HIBADH, SLC20A1, LRRC14B, SMARCAL1, COQ3, GSS, DLST, ZCCHC4, ZNF254, TARS2, DDHD2, VPS52, XPO6, GOLGA1, H4C3, ARRDC2, VAMP4, IMPA1, UBE3A, SLC60A2, KCNN3, FAM135A, GPX1, ASB1, CSRNP1, RPL7A, COQ8A, METTL17, SREK1, ETV6, GFPT1, DNAJC7, NDUFS7, TPRA1, PSMD10, RAB7A, ALKBH5, H4C9, AP3S2, NIBAN3, MYO19, GSN, EEF2, DFFA, URI1, LYPLA1, SELENOT, IRF2, ZFC3H1, SUFU, GPR176, SUB1, WDR27, TFRC, STAG1, ATF7, MTRF1, BMS1, BCLAF1, WAPL, SDR39U1, INTS9, LSM14A, UBE2V2, RBM33, C15orf62, RNF121, SLX4IP, NRBF2, RACGAP1, SUPT5H, NDUFAF1, BNIP3, ARK2N, RAB33A, NDUFB2, LAMC1, HSPD1, SPMIP4, ITSN2, ETF1, TTC17, H4C8, AP3B1, MAP2K3
Column: mmc1.xlsx-PromoterOnly-Nearest_Ensembl

Genes (1278): SUFU, TMEM18, PXK, SCAND1, CTSC, LEF1, GCA, CD68, SMARCD2, SCAF11, CUL3, HIRA, H4C2, ERLIN1, UBE2B, SIL1, ARHGAP35, SPAG5, TMSB4X, HMHB1, ZNF148, LMBR1, TSC22D1, ZNF689, SNX12, C15orf62, NAA60, KLHL21, ZKSCAN5, VPS13B, VPS52, ITSN2, PPID, MRPL51, CASC3, HAPSTR1, MRPS34, BLOC1S2, UBE2D2, HEXA, CD79A, ODAD1, STAT1, NEIL2, SRRM1, EEF2, SLC35B4, ZNF878, RFESD, MBTPS1, C2orf42, RPL27A, NDUFB9, DGUOK, TAF11, DNA2, MPP7, PLEKHA6, SRRT, BID, WDR45B, ANKRD30B, NSUN3, RELCH, HNRNPA0, AATF, WAPL, MLH1, SMIM19, ABHD2, F2RL3, DENND6A, MAU2, MYL6, GPATCH1, NFYC, IFT80, MRPS15, SNRPC, FSIP1, ARPC4, SCD, ZFP91, ZC3H15, SRP19, HNRNPH1, GTF2H1, PTRH2, CACYBP, ZKSCAN2, OXA1L, TIMELESS, GNPTG, NDUFC2, FNDC3A, CFAP70, ARPP21, USP36, METTL8, BFAR, KBTBD2, MRPS18B, SNRNP35, TROAP, NUP107, KLHL20, CEP76, RBM4B, POLR3B, SLC25A35, PHF5A, SLC25A26, OIP5, SEC61A1, UBALD2, FBXW11, GNG14, PTPN4, SHPRH, RAB22A, FBXO5, POLDIP3, PPP1R16B, ANXA11, CHRNA1, TTLL12, CEACAM21, ZNF573, GABARAPL1, RNPC3, PPM1G, H2BC17, SPOPL, SYP, ADAT2, DHFR, RAB7A, ZNF254, KCNAB2, LTV1, FAM133B, JADE2, ATG4D, IGHMBP2, ZCCHC4, SAV1, BCAS2, WDR6, GABPB1, TMEM106A, TMPO, MRTFB, NDUFB2, H3C1, BLK, UQCC4, AGK, RAB1B, C18orf21, POLE, PSMF1, MAF, RAPGEF6, NADK, EHD1, RPL10A, NMI, KSR2, HSP90AB1, WRAP53, COPS3, FBXO4, FAM117B, HERC1, HERPUD1, TMEM41B, CAMKMT, FOXRED2, PURA, TZMP1, FAM135A, PLS1, RBM34, LRGUK, POP7, SCFD2, DLST, RFC5, TEX264, CHMP1A, FGFR1OP2, ZNF420, DCUN1D5, PKM, HCLS1, PPCDC, NDUFAF3, PCYT1A, TAPBP, LRCH3, NR1H2, DNTTIP2, CMIP, LY9, CHEK1, NCOA2, NKD1, TMA16, EZH2, MTDH, SLC1A3, TIA1, RPL27, NSL1, TRAP1, NTMT1, ISG20, USP3, SMDT1, VPS37B, ASB1, SSR1, IFI16, JOSD1, SIRT5, PRPF40B, ZNF615, TMEM268, ZNF707, SLX4IP, ARHGEF18, GLCE, NCOA4, NSMAF, FASTKD2, POLE3, RCC1, TAB3, PRPF6, SLC25A10, ATR, SF3B4, CPSF6, KLF10, TRPM2, SMNDC1, TOMM20, GSTO2, SNRNP70, RNF4, RNF7, ZNF106, NCOA7, ASXL2, ZNF84, EIF3A, TGIF1, RACGAP1, MED18, MCAM, RBL1, VPS51, SLC39A7, SMAD1, CRB1, SUPT5H, EGR3, RPS2, TAB2, ATP7A, RASGRP3, WDR73, PELI3, ERLIN2, TRIM22, LPIN2, NKTR, SLC25A4, DCTN2, ASXL1, RAB33A, NAA35, TXNL1, TBC1D5, THAP7, DHPS, ZNF263, RPS6KC1, ACTR3, INTS5, FIP1L1, CYBC1, ZNF410, KDM4C, ABI1, TIAL1, USE1, SLC2A5, IL1R1, H1-3, ATP5MC1, NDUFB3, TSR2, TBC1D19, HSPBAP1, SKA3, DCAF6, TAF12, GABPB2, NDUFA13, RMND5B, VDAC3, IRF1, CEP350, CLPTM1, MRM2, CCNT2, ZNF770, PIMREG, DNAJA3, DDX60, COX20, SMARCAL1, RRP15, SUMO2, TWF1, IST1, DDX54, SRSF3, AKAP1, NPY, SDE2, NEIL1, CGGBP1, CCAR2, CLTC, ASPSCR1, CYC1, UBE3A, DMAP1, PUF60, PXT1, HPD, SELPLG, P4HA1, RUVBL1, LSM5, DDX17, PSMD10, GMPPA, ATP6V1H, JAK1, CEP152, RBM33, RASSF5, PACSIN2, HNRNPK, ZFP36L1, CBFA2T3, RPS6, FBXO41, SMARCA2, LAS1L, H1-5, LYRM7, KCNN3, FRA10AC1, GPR19, CDCA7, IPPK, PTCH1, MT2A, MBTPS2, B4GALT7, ZBTB44, APOL2, SH2D4B, MPHOSPH6, NOA1, ALLC, POLR2A, TUT4, PAN2, SLC20A1, XKR6, STAG2, DENND4B, KAZALD1, FDXR, ERH, DDX60L, GORASP2, TTC4, ALKBH5, CCDC25, RNF149, KCTD5, POU2AF1, H2BC5, TBL1X, LOC728743, MTF2, SEPTIN7, BUD23, GDI2, TAF8, SNF8, DDX39B, RAD51C, TCF4, METTL5, GPR176, ANGEL2, RPS29, TNRC18, TTC33, TCF12, FCHO1, SLC10A3, MGME1, NCOR1, MYBPC2, NOP14, C11orf58, CUL4A, DTWD1, PUM3, ZNF136, VPREB1, SLC2A11, ZNF41, ATRIP, NDRG1, TENT4A, SEPTIN9, ATP5PB, BBS1, NGRN, DNAJB2, RPE, MTRF1, ZNF337, TACC1, TGFBR2, AK4, SETD7, TFRC, RCOR3, TBL1XR1, TUBA8, DHX37, HNRNPUL1, KBTBD4, PGP, MRPL1, ZNF345, ZBTB40, SPAG16, NAT16, HENMT1, PCIF1, TTC19, HMOX2, PSMB8, PRKAG1, AKR1A1, CCT8, FARSB, HPF1, C11orf24, MARS2, EME1, NPTN, SELENOT, AP3S2, TPRA1, MRPL52, PPT1, H4C8, GADD45GIP1, IQGAP2, CNP, GFI1, LILRB4, ARID1A, COPB2, PICALM, GBA1, CD248, TACO1, PDRG1, FEM1B, ZBTB1, ADA2, RPL7A, PHB1, MRPL58, MATR3, USP40, SLU7, MDC1, OARD1, YAE1, UPF3A, EIF2S2, TFB1M, UBXN10, GRWD1, PNPLA8, ZNF414, TGIF2-RAB5IF, ELOVL6, RPS12, SGSH, ATF4, DDX1, FOXK2, POLR2E, OXR1, UFC1, UBE2V2, IMPA1, MKRN3, HDAC9, COG4, TGS1, NEK4, AGPS, BEST3, REPIN1, GTF3C2, ARRDC4, DDX50, CENPK, TBC1D15, MYL6B, DYNC2I2, TXNIP, SLC60A2, TOR1A, KAT6A, NEK6, CDC40, EIF4G1, OGDH, DNPH1, VEZF1, DERL2, DCP1A, UBE3B, ADAT1, ATG12, CBX3, RCN2, CEMIP2, RPL37, TP53BP2, SH3PXD2A, SCML2, INTS14, DDX20, COMMD2, SPMIP4, DCAF11, APBB1IP, TGOLN2, SNRNP27, ZMYM1, MAP3K3, DCAKD, USP18, RNMT, BNIP3, COQ3, IRAG2, MARCHF6, IBA57, MDM4, PSMC2, ACAD11, RPRD2, RIOK2, TFAP4, SUGT1, MIGA2, CLCN7, MAP2K3, SLC25A36, IMP3, CYREN, ZBED11, TRIP4, NFATC3, RAG2, CTPS2, PTGES3, LONP1, SLIRP, DAXX, GPN1, EEF2K, HOMER1, ILF3, RBM28, NELFA, TSG101, RSRC2, SMIM12, SUGP2, DDX46, TRAPPC2, GAPDH, KIAA0586, MRPL15, GOLGA1, BMP2K, DZIP3, RAD54L2, TAF5, MX1, PARP10, UBXN4, ALG3, FKBPL, TM9SF4, RHBDD3, MIS18BP1, MDH1, MNAT1, TAB1, DNAJC2, GGA1, MRPL30, SMIM7, NUCKS1, TIMM10B, PRPF38A, RC3H2, CSRNP1, RIMKLB, MAGOHB, ZNF175, STMN1, NAPEPLD, SEC14L1, TTC17, CITED2, SP3, RHOBTB3, BANP, MRPS14, ZNF350, MICOS10, SLC30A6, FUS, PRKAG2, SCNM1, ZFP64, RPL14, MTIF2, PSMB2, GTF3C3, C6orf89, IL18RAP, DDHD2, C14orf132, NDUFAF5, NPLOC4, GOLGA4, HMGN3, TARBP1, TRAPPC6A, GTF2I, KDM2B, BANK1, COPS4, CAB39L, LSM14B, RAB5IF, PIGQ, LSM14A, SLC41A3, SLC20A2, ADNP, LCORL, RPL26, NOC3L, ABCC10, CCNJ, MCU, SMARCAD1, ZNF629, SMC1A, CENPP, RSL24D1, CDC25B, PHF12, TOP3B, CALM1, MAP3K7CL, SAXO1, DECR1, NXN, TBC1D14, CHURC1-FNTB, NMNAT1, TMEM70, TRA2A, MTMR6, TNPO2, CHST12, DDX6, SLC39A13, PDGFRA, HSF2BP, AP1M1, PFN1, MRPL40, SERPINE1, BRCA2, SCP2, CDK6, GGA3, NEU3, ATXN2L, MRPS18C, HSD17B11, PRRC2C, AGL, TMEM245, ZBTB18, CNOT1, SUV39H1, MCM5, GPATCH3, ANAPC5, UNC79, PARP9, AAR2, ATXN2, GRB2, GPBP1, ZNF276, RPF2, ARHGEF2, TEX10, OSGEPL1, TTC32, GOLGA3, ZNF518A, PLPBP, EXO5, PHYHD1, MTHFD1, DIAPH1, TEF, PPP4R3B, H4C3, CHSY1, SERTAD2, CES5A, ALG1, DUSP6, EIF4H, CD79B, RFC3, CYTH1, PSMA6, SENP7, PPM1A, KCNH8, RPS19, ZMAT2, LY6G5C, TREX1, METTL16, URI1, XXYLT1, TNFSF4, KRI1, METTL17, METTL18, REV3L, GSS, NDUFA11, ZNF614, GPATCH2, MED1, GHRL, RBCK1, TSLIG3C, MDM2, MRPL39, PEX1, SF3B5, AFG1L, CLK1, MFSD8, COQ8A, UBR3, HNRNPA1, BRIP1, PLAGL2, BAZ2B, KNL1, PLEKHM3, TAF7, FNTA, LAMP1, BRWD3, ZMYM3, ECHS1, POLR3A, HCFC1, PLEC, MAD1L1, UNK, FAM76A, COA6, NR1D2, INTS9, SYNRG, YIPF4, EEA1, ZNF331, LIMD2, RALA, ANAPC4, GTF3C5, COASY, ADORA2A, CARHSP1, ATP8A1, DPY19L4, FRYL, KCNK3, GEMIN7, LAMC1, EDC4, FIRRM, PRDX4, DCLRE1A, MX2, APOLD1, NDC1, MAPK1, NRBF2, ZNF398, BTBD19, SNRPA1, MYO19, ARHGAP25, SPG21, KPNA4, SUB1, ATF3, CD2AP, MCM4, MYEF2, ERP29, ZNF764, HELLS, ADO, ANKRD40, REXO4, GLOD4, RGS5, RPS15, ESYT2, PSIP1, CCNG2, WDFY4, TAF4, HSPA9, STAP1, ETFRF1, ASH2L, SEMA4B, ZNF346, CUL1, PPP1CC, POLA2, COPS7B, GFPT1, ETFA, UBE2L5, HSBP1, THAP1, SMIM15, RBBP5, SF3B3, KHDRBS1, CLEC14A, PLD6, NCAPG, GPX1, EIF1AD, TAF1B, AHCTF1, POGZ, SBNO2, SPPL2A, TFG, ATF2, BZW1, WDR27, ZNF317, RAN, N4BP2, KATNB1, TDRD3, SPRED1, CREM, YJU2, UHRF2, RASSF3, ELAC2, HSPA4, ENTPD5, TRAF3IP2, SLX9, SPIDR, ARID1B, VPS33A, PIN4, KDM1A, UPF1, CCNC, MRPL3, HSPH1, KPNA5, RNF6, TLE5, ABCF1, OSBPL11, CAPZA1, IGLL1, SKIL, BHLHE40, RAP1GDS1, SLC43A2, DARS1, CSDE1, CHUK, ATPSCKMT, NME1-NME2, TBCCD1, CPNE7, CLN6, JADE1, PPP2R5C, HASPIN, HSP90AA1, RPF1, ZDHHC4, BAX, ETV6, SUPT7L, PANK3, LCN8, CPSF2, LNPEP, SAAL1, HECTD2, LRRC26, UMPS, PCM1, RHOH, GINS4, ZNF566, ARL1, HDHD5, SRSF10, ABCB4, TRDMT1, ZEB2, PRDM15, CHAMP1, EXOSC10, UQCC6, IKZF5, MTMR9, LRRC56, ANKRD13C, NSUN4, HPS4, TNRC6A, RTTN, MICU2, ZNF507, RHOF, GSTO1, BMS1, SRF, RAD50, ZNF384, ETF1, OBI1, ZBTB10, AKAP10, POU2F1, ZNF408, PCMTD1, DNAJC7, RPL7L1, FERMT3, PALB2, TAF6, NDUFA7, KEAP1, ARRDC2, STAG1, PPM1D, POGLUT1, SLC2A4, VAMP4, RBBP6, TARS2, MEF2D, NKRF, CHM, SPDL1, TAF2, NCOA3, MCEE, TEFM, SMG7, KRTAP13-3, AURKAIP1, KIAA1191, MPLKIP, C12orf57, RPL36AL, ERG, HMGA1, CDKN2AIP, SLC25A13, ZNF316, EEF1A1, EIF4E2, LRSAM1, ZBTB45, CCDC171, ZFC3H1, GTF3C6, MRPL34, TMEM97, PCF11, TCP11L1, MRPL44, ITGB3BP, FNDC11, RPS6KA4, SMYD3, TIMM8B, GSPT1, RASGRP2, RSAD1, ZNF850, SGO2, RYBP, NDUFAF1, NDUFS7, MASTL, SUCLG1, NIF3L1, TMEM86A, JRK, HAUS8, INTS12, ACSF3, PPP1R18, IPO8, LRRC14B, PTPDC1, SLC22A11, RBPJ, RPS27L, IRF2, UBA52, THUMPD3, SLC16A11, KANSL1, ZNF22, PTPN22, EIF5, ICMT, ACSS1, EBP, TMEM140, LIN7C, CRYZ, WDR36, ZNF766, TNFRSF14, DRAM1, DCAF10, TAF13, LYPLA1, NCAPG2, COPS5, MAK16, ANP32E, PTCRA, HDGF, EXOSC4, RSF1, BIN2, PSMA1, CCDC62, ESR2, SMC1B, SLC7A11, HEMK2, AGA, RAB3GAP1, DRG2, RNF187, SH3BP2, BLOC1S6, PHIP, LNPK, FAM120B, ANGEL1, TADA2A, SLC35F5, HEXIM1, NIBAN3, HM13, LUC7L2, MCM2, S1PR4, ULK3, SMG8, DRG1, MRPL12, PEX12, RAG1, GSN, HES1, ATF7, SMAD7, NPM1, PDZD11, LPAR5, PDE12, AP3B1, RBM8A, FPGS, ARHGDIB, C2orf69, BRAF, XKR4, ZC3HC1, AGBL3, TUBA4A, TAOK3, CIAPIN1, TANK, VIPAS39, RGS16, RUFY1, PIK3AP1, ZER1, PFKM, STX4, SMC5, DPYSL2, POLI, JOSD2, USP9X, NOL11, PDHB, ARK2N, MRPS7, VPS11, RPS7, HSPD1, SMIM30, ZFAND5, SLC25A33, SSBP2, SH3TC1, NECAP1, SLC71A1, PTPA, MRPL48, TSEN15, HIBADH, MRPL20, PPP1R3B, XPO6, USP54, NFKBID, BCLAF1, TRIM2, SIPA1L1, JMJD4, RPL6, MOB1A, COQ5, DNAL1, IFIT2, LRR1, UTP18, RBM26, ZBED4, OSTC, GET4, WDR31, GRN, FXYD2, RPL23, ZNF248, SRSF5, NMD3, PDE4A, SREK1, CAPZB, DTX3L, EIF3G, WASF2, NANS, LDAH, SUPT3H, HIF1A, MRPL47, MGAT1, RPL34, KLF13, ACTMAP, SERBP1, ARFGEF1, EPRS1, PLBD2, NUP35, ZNF195, EPC1, KAT7, MMS22L, LTO1, SCAMP5, RB1, MZB1, RICTOR, ZNF559, TSLIG3B, STXBP3, MRPL16, EEFSEC, NFATC4, DDX19B, DIPK1A, RHOG, SDR39U1, JRKL, C5orf24, ZC3H6, EFHC1, DDX55, ACP2, MKLN1, RNF121, H4C9, SASH3, CFLAR, TTC14, EIF4A3, SAR1B, FUBP1, DFFA, ZSCAN31, KLHL8, CD109, DMXL1, ZWILCH, ELF2, TRAPPC6B
Column: mmc1.xlsx-PromoterOnly-Gene_Name

Paper: PMC11017790 (part 3 of 3)
